Source: Rummagene, which extracts columns of genes from supplementary tables. Genes are given as human symbols even where the study used another organism, and not in the table's order.

Genes (25): A1CF, ALKBH8, DUS1L, GATA2, GRIP1, HNRNPA2B1, IGF2BP3, IRF7, METTL1, METTL14, MYB, NRAS, NTMT2, ORC1, OSGEP, PYGO2, RALY, RPUSD1, SIRT4, TAF3, TFB2M, TUBA1B, TYW1, UBE2B, ZCCHC4
Column: 41467_2025_58966_MOESM1_ESM.pdf-0-Gene

Genes (14): ATF4, BCL2, FADS1, FADS2, GPT2, GRB10, MARS1, MMAB, PHGDH, PSAT1, SHMT2, SLC7A5, VEGFA, WDTC1
Column: 41467_2025_58966_MOESM6_ESM.xlsx-Figure_S2-Figure_S2A

Paper: PMC12056023
